Source: Rummagene, which extracts columns of genes from supplementary tables. Genes are given as human symbols even where the study used another organism, and not in the table's order.

Genes (27): NAF1 ZIC5 NPIPB7 SMN1 HOXB4 RAPH1 WIPF3 C4orf46 NPIPB9 ATF5 ACR PRIMA1 LMOD2 FASLG SMR3B KRTAP4-16 GJD3 WASL NPIPB8 PRR11 DMRTB1 MYPOP WASF2 SMN2 PRRG2 NCCRP1 ANTXRL
Column: ijms-24-01594.nxml--CAF1
Caption: the highest rankings for mappings of the three individual CAF repertoires are presented in **Table 2**  Lists of the first ranked proteins (named by gene symbol, BioInfoMiner) mapped by peptides of three CAF repertoires (PAM30 threshold 0.68). Color-highlighted proteins refer to examples retaken in Figure 4 showing the mapping profilesPRIMA1KRTAP4-16PFASLGWIPF3C4orf46SMN2ATF5MYPOPHOXB4PRR11NPIPB9RP5-1042K10.14NPIPB7ACRNCCRP1DMRTB1NPIPB8PRRG2WIPF1WASF2SMN1NAF1SMR3BWASF1ZIC5FMNL2C19orf54SCX

Genes (26): SMR3B NPIPB8 PRIMA1 WASF2 WAS NPIPB7 FASLG NCCRP1 NPIPB9 PRRG2 KRTAP4-16 MYPOP SMR3A WIPF3 HOXB4 ATF5 C4orf46 ZIC5 SMN2 DMRTB1 NICOL1 PRR11 SF1 ACR NAF1 ANTXRL
Column: ijms-24-01594.nxml--CAF2

Genes (27): KRTAP4-16 ACR PRRG2 FASLG NPIPB8 NCCRP1 ZIC5 PRIMA1 SMN2 NAF1 NPIPB9 SMN1 WASF2 HOXB4 NPIPB7 SMR3B WASF1 DMRTB1 ATF5 C4orf46 WIPF1 FMNL2 WIPF3 PRR11 MYPOP SCX ACTMAP
Column: ijms-24-01594.nxml--CAF3

Paper: PMC9862337
